Gene lists read by software from the paper's tables and supplementary files (Rummagene). Names were converted to human gene symbols, whatever the organism studied; row order is not kept.

Genes (11): CD34, CD69, CD80, CD86, ICAM1, IL3RA, KIT, LAMP1, LAMP2, NCAM1, PTPRC
Column: 40425_2019_632_MOESM1_ESM.docx-0-Surface_marker
Caption: For all flow cytometry analysis, cells were stained with relevant antibodies (see Additional file **1**)  Table S1. Details of flow cytometry antibodies used in the study. (DOCX 15 kb)

Paper: PMC6604201
